Paper: PMC11375834
Source: Rummagene, which extracts columns of genes from supplementary tables. Genes are given as human symbols even where the study used another organism, and not in the table's order.

Column: 12882_2024_Article_3734.nxml-Table_1-Gene
Genes (5): ADAMTS1 EGF EGR1 GAPDH PF4

Column: 12882_2024_Article_3734.nxml-Table_4-Type
Genes (18): AKT1 BTG2 CBX5 CCND1 CCND2 CDKN1B CELF1 DICER1 E2F1 FN1 JUN MYC PTEN RELA SOD2 SP3 STAT3 WEE1

Column: 12882_2024_3734_MOESM2_ESM.xlsx-Angiogenesis_related_Meta-DEGs-Table_S2_Angiogenesis_related_Meta-DEGs_and_their_Effect_size_values
Genes (304): ABCA3 ABL1 ACAT1 ACTA2 ACVRL1 ADA ADAM10 ADAM12 ADAMTS1 AGGF1 AGR2 AGXT AKT1 ALDH1A2 ALOX5 AMBRA1 AMOTL2 ANG ANP32B ANTXR1 ANXA1 ANXA3 AP3B1 APOD APOH AQP2 ARG2 ARHGAP24 ARHGEF15 ASS1 ATF2 ATP2B4 B4GALT1 BAG6 BAX BCAS3 BMP2 BRCA1 BRD2 BSG BTRC C1GALT1 C3 C3AR1 CALB1 CALCA CARD10 CASP3 CASR CAT CAV1 CCDC40 CCNA2 CCR2 CD34 CD40 CDH5 CEL CER1 CHD8 CHI3L1 CITED1 COBL COL15A1 COL18A1 COL1A1 COL1A2 COL3A1 COL4A1 COL4A2 COL5A1 COMP CREB1 CRLF1 CSF1R CSPG4 CTH CTSZ CX3CL1 CX3CR1 CYBB CYP1B1 CYP27B1 DCHS1 DCN DDAH1 DLEC1 DNAAF1 DNMT1 DVL1 DYNC2H1 ECM1 EDA EFNA3 EFNB2 EGF EGFL7 EGR1 EIF4E EIF4G1 EMILIN1 EPB41L5 EPHA2 EPHB4 ESRP2 ETS1 EXT1 FLNA FLNB FLT4 FN1 FOLR1 FOXD1 FOXJ2 FOXN1 FUT1 FZD8 GADD45A GDF11 GDF2 GJB1 GLYAT GPR4 GRN HDAC5 HDAC9 HESX1 HEY2 HGS HHEX HIPK2 HK2 HLX HMGCS2 HOXA11 HOXA7 HOXD11 HPGD HPSE HRG HSD11B1 HSPG2 HTATIP2 IFT57 ILK ITGA2B ITGA5 ITGB2 ITGB6 JAG1 JUN JUNB KCNH4 KDM5B KDR KIF2A KLHL3 LAMA4 LEPR LGR4 LIPA LOX LOXL1 LOXL2 LTBP3 LYL1 MAGED1 MAN1A2 MAP2K1 MAP3K3 MARCKS MCAM MDK MED1 MED12 MEF2C MEGF8 MFGE8 MMP2 MMRN2 NELL2 NFIB NGFR NKIRAS2 NOS3 NOTCH1 NOTCH3 NOTCH4 NPR1 NPY NR2F2 NR3C1 NR4A2 NRP1 OVOL2 OXTR PDGFA PDGFD PDHX PECAM1 PF4 PFN1 PHB2 PHGDH PIK3CB PIK3R3 PKD1 PKNOX1 PLG PLK2 PLOD3 PLXNA2 PLXND1 PML PPP1CA PPP3CB PRCP PRDM1 PRKCA PRKD2 PROM1 PROP1 PSEN1 PTEN PTPN6 PTPRM PYY RASIP1 RBM15 RCN3 RECK RGCC RHOA RHOB RIC8A RNASEH1 RNF220 SAT1 SCAPER SCG2 SCO2 SDC1 SEMA4C SERPINE1 SERPINF2 SGCB SHC1 SIM2 SIRT1 SLC12A6 SLC1A1 SLC4A2 SLIT2 SMAD5 SOAT1 SOD2 SOX10 SOX18 SOX4 SPARC SPDEF SPHK1 SPRY1 SPRY2 SREBF1 SRPX2 STAB1 STAT3 STIL STRA6 SYK TAB1 TBX3 TFAP2B TGFB1 TGFBI TGM2 THBS2 THBS4 TIMELESS TINAGL1 TIPARP TMEM38B TNFRSF12A TRAF6 TSC2 TYMS UMOD VASH1 VASP VAV3 VDR VEGFC VPS52 WARS2 WNT2B XBP1 XDH ZFAND5 ZFP36L1 ZFPM2 ZIC3 ZMIZ1 ZNF304

Column: 12882_2024_3734_MOESM2_ESM.xlsx-GSE108109_MCD_DEGs-Table_S4_The_list_of_Minimal_change_disease_MCD_DEGs
Genes (1963): A4GALT AASDH AASS ABCA10 ABCA2 ABCA5 ABCA6 ABCB8 ABCC1 ABCC2 ABCD3 ABHD13 ABHD18 ABI3 ABL1 ABR ACADM ACADSB ACAT1 ACE ACE2 ACLY ACMSD ACO1 ACP1 ACP5 ACSF2 ACSM2B ACSM3 ACSS3 ACTN4 ACTR6 ACVRL1 ADA2 ADAM12 ADAM15 ADAMTS1 ADAMTS17 ADCK2 ADCY3 ADGRA2 ADGRE1 ADGRE5 ADGRL1 ADGRL4 ADH6 ADHFE1 ADI1 ADM ADPRH ADRM1 AFAP1L1 AFM AGBL3 AGMAT AGMO AGPAT1 AGRN AGXT2 AHI1 AIG1 AJAP1 AK1 AKR1A1 AKR1C8 ALB ALDH1A1 ALDH3A2 ALDH6A1 ALDH8A1 ALDOB ALG13 ALKBH4 ALMS1 ALYREF AMMECR1L AMOTL1 ANAPC4 ANK1 ANK2 ANK3 ANKAR ANKRD10 ANKRD11 ANKRD28 ANKRD36B ANKRD40 ANKS1B ANKS4B ANO1 ANTXR1 ANXA1 ANXA11 ANXA6 AP1B1 AP1M2 AP2A2 AP2S1 AP3M2 AP5S1 APBB1 APBB1IP APLNR APLP1 APOBEC3F APOM APP ARAF ARAP3 ARFGAP1 ARG1 ARG2 ARGLU1 ARHGAP1 ARHGAP10 ARHGAP23 ARHGAP24 ARHGAP26 ARHGDIA ARHGEF11 ARHGEF15 ARHGEF2 ARHGEF26 ARHGEF28 ARL15 ARL4A ARPC1B ARPP19 ARRB2 ARSA ASAP1 ASB15 ASCL3 ASPA ASPH ASPN ATF5 ATL3 ATN1 ATP10D ATP13A1 ATP13A2 ATP1B1 ATP1B2 ATP2A3 ATP5F1C ATP5MK ATP6AP1 ATP6V0A2 ATP6V0A4 ATP6V0C ATP6V0D2 ATP6V1B1 ATP6V1C2 ATP6V1G3 ATP8B1 ATXN2L AXL AZGP1 B3GNT7 B3GNT9 B4GALNT1 B4GALT5 BAG6 BAMBI BATF2 BAZ2B BBOX1 BCAM BCAT2 BCL2L11 BCL3 BCL6B BCL7B BCL9L BCLAF1 BCORL1 BDH2 BEX2 BGN BHMT BHMT2 BICD2 BIRC2 BKGD BLNK BLOC1S3 BLOC1S4 BMP2 BMPR2 BOC BOK BORCS6 BPHL BRD2 BRD3 BRD4 BRF2 BRPF1 BST2 BTAF1 BTBD18 BTN2A1 BTN2A2 BTNL9 C11orf68 C11orf96 C19orf18 C1QL1 C1QL3 C1R C2CD2 C2CD2L C2CD5 C3orf70 C3orf85 C6orf47 C8orf58 C9orf72 CACHD1 CACNA1D CALB1 CALHM2 CALHM4 CALHM5 CAMKK2 CAMTA2 CAND2 CAPN1 CAPN7 CAPNS1 CARD6 CASC3 CASKIN2 CASTOR2 CASZ1 CAVIN1 CAVIN3 CBL CBR3 CBX4 CBX6 CCAR1 CCDC14 CCDC148 CCDC177 CCDC184 CCDC22 CCDC43 CCDC51 CCDC66 CCDC69 CCDC7 CCDC85B CCDC85C CCDC91 CCDC97 CCDC9B CCND1 CCND3 CCNH CCNL1 CCNL2 CD151 CD248 CD34 CD4 CD48 CD74 CD79B CD81 CD99 CD99L2 CDC16 CDC25B CDC37 CDC42BPB CDC42EP1 CDC42EP3 CDC42EP5 CDC42SE1 CDH5 CDH9 CDHR2 CDIPT CDK14 CDK16 CDK2 CDK2AP2 CDK6 CDKL2 CDKN1C CDKN2D CDYL2 CEBPD CEMIP2 CENPB CENPC CEP162 CEP192 CEP295 CEP95 CETP CFAP36 CFAP43 CFAP44 CFAP68 CFAP69 CFAP70 CFD CFI CFP CHD1 CHD3 CHERP CHMP1A CHORDC1 CHST12 CISH CITED4 CIZ1 CLDN8 CLEC14A CLEC3B CLEC4E CLEC9A CLIC1 CLIC3 CLIP2 CLIP3 CLIP4 CLK1 CLK4 CLMN CLNK CLRN3 CMIP CMTM5 CMYA5 CNFN CNN2 CNOT12 CNOT2 CNPY3 CNRIP1 CNST CNTFR CNTN5 COL10A1 COL4A1 COL4A2 COLEC11 COLGALT1 COMTD1 COPS7A CORO2B COX11 COX16 COX7B COXFA4 CPLANE1 CPM CPNE2 CPNE5 CPSF1 CREB3L2 CREBBP CREBZF CRHBP CRIP1 CRIP2 CRIPT CRK CRLS1 CRTAP CRTC2 CRYZ CSF1 CSF1R CSK CSNK1E CSNK1G2 CSPP1 CSRNP1 CST3 CSTF3 CTC1 CTDSP1 CTNS CTSS CUBN CUEDC1 CWF19L2 CWH43 CX3CL1 CX3CR1 CXADR CXCL16 CYB5A CYB5R3 CYBA CYBB CYFIP1 CYFIP2 CYP26B1 CYP27B1 CYP2B6 CYP3A5 CYP4A11 CYP4A22 CYP4F2 CYP4Z1 CYP8B1 CYYR1 DAAM2 DAB2IP DAG1 DAPK2 DAPK3 DCHS1 DCTN1 DCUN1D4 DDA1 DDAH1 DDAH2 DDC DDIT4 DDN DDR1 DDRGK1 DDX17 DDX41 DDX49 DDX5 DDX54 DECR1 DENND2C DENND3 DENND5A DEPDC7 DGAT1 DGKZ DHRS12 DHX35 DHX8 DLC1 DLG4 DLGAP4 DLL1 DLL4 DMKN DMPK DMRT2 DMTF1 DNAAF11 DNAH5 DNAH6 DNAH7 DNAJB12 DNAJC25 DNMT1 DOC2B DOCK6 DOK1 DPEP2 DPF2 DPP3 DPP4 DPP7 DPP9 DPYS DRAP1 DTWD1 DTX3L DUSP1 DUSP10 DUSP22 DUSP3 DUSP7 DYNC2H1 DYNLT1 DYSF DZIP3 EAF2 EBF4 EBP ECE1 ECHDC1 ECI2 ECM1 ECSCR EFCAB13 EFCAB7 EFEMP2 EFHC1 EFHD1 EFNB1 EFNB2 EGF EGFL7 EHBP1 EHD2 EHD3 EHD4 EHMT2 EIF3E EIF3F EIF3L EIF4A2 EIF4G1 ELAC2 ELF4 ELK3 ELL2 ELOVL1 EMC1 EMID1 EML1 EML3 EML5 EMP2 EMP3 ENAH ENC1 ENDOD1 ENG ENO2 ENPP3 ENTREP3 EP400 EPAS1 EPHA7 EPHB4 EPM2AIP1 ERCC6L2 ERG ERI2 ERLN ERN1 ERRFI1 ERV3-1 ESAM ESCO1 ESM1 ESRRG ESS2 ESYT1 ETFDH ETNK2 ETS1 EVA1A EVA1B EXOC3L2 EXOSC8 EXPH5 EYA2 EYA4 F11 F2R FADD FADS1 FAM110A FAM133B FAM167B FAM168B FAM219A FAM222B FAM234A FAM241A FAM24B FAM3A FAM50A FAM53C FAM78A FAM89A FAM89B FASN FBLIM1 FBRS FBXL17 FBXO21 FCER1G FCN1 FCN3 FER FERMT3 FEZ1 FGD5 FGD6 FGFR1 FGGY FGL2 FGR FH FHL3 FHOD1 FICD FIRRM FKBP10 FKBP5 FKBP9 FKBPL FLII FLNA FLNC FLOT1 FLT1 FLT3LG FLT4 FMNL1 FMNL3 FMO1 FNBP1 FNBP4 FOXJ2 FOXK1 FOXK2 FOXO4 FOXS1 FRAS1 FSCN1 FSIP2 FTCD FURIN FUT1 FXN FXR1 FXYD5 FXYD6 FZD1 G6PC1 G6PD GAB2 GADD45A GAK GALM GALNS GARRE1 GAS2L1 GAS6 GATA3 GATA5 GATAD2A GATAD2B GATD1 GATM GBA3 GBP3 GBP4 GEM GFOD2 GFUS GGH GGTLC2 GIMAP1 GIMAP4 GIMAP6 GIMAP7 GIMAP8 GIPC2 GIPC3 GIT2 GJA3 GJA4 GJA5 GJC1 GJD3 GK5 GLDC GLIS2 GLS GLUL GLYAT GLYATL1 GMPPB GNA11 GNAI2 GNB2 GNG11 GNG2 GNG7 GNGT2 GNPTG GNRH1 GNRHR GOLGA2 GOLGA3 GOLGA8A GP2 GPATCH2 GPBAR1 GPER1 GPR108 GPR137B GPR146 GPR4 GPR52 GPR6 GPR63 GPR65 GPRC5B GPSM3 GRAMD1A GRAMD1B GRAMD1C GRB14 GRB2 GRIK1 GRIP2 GRK2 GRN GSE1 GSN GSTA1 GSTA2 GSTA4 GSTCD GSTO2 GUCY1A2 GUK1 GULP1 GXYLT2 GYPC GYS1 H1-0 H1-10 H1-4 H2BC14 H2BC21 H3-4 HACL1 HAO2 HBA1 HBA2 HBB HCFC1 HCFC1R1 HCLS1 HCST HDAC4 HDAC5 HDAC7 HDGFL2 HECA HECW2 HEG1 HFM1 HGD HHATL HHEX HIBCH HID1 HIP1 HIPK2 HIVEP3 HJURP HK1 HLA-C HLA-DMA HLA-DOA HLA-E HLX HM13 HNF4A HNF4G HNRNPA1 HNRNPC HNRNPUL1 HOXB5 HOXB7 HOXC4 HOXD3 HPCAL1 HPD HRG HS3ST3B1 HSD11B2 HSPB6 HSPD1 HSPG2 HTR6 HTT HYCC2 HYOU1 ICAM1 ICAM2 ID1 ID3 IDNK IDS IER3 IER5 IFI30 IFIH1 IFIT1B IFIT3 IFNAR2 IFNK IFT81 IFT88 IGFBP2 IGFBP4 IGFBP5 IGFBP6 IGSF23 IKZF1 IL10RB IL15RA IL17RA IL18BP IL1R2 IL21R IL27RA IL2RB IL4R IL5RA IL6R ILK INAFM2 INKA1 INMT INPP5D INPP5K INPPL1 INSL4 INSYN2B INTS1 INTS9 IP6K1 IP6K2 IP6K3 IPMK IQCB1 IQSEC1 IQUB IRAG1 IRF1 IRF2BP2 ISG15 ITGA3 ITGA4 ITGA5 ITGA8 ITGB2 ITM2C ITPR2 ITPRIPL2 IVNS1ABP IYD JADE1 JADE3 JAK3 JAM2 JAM3 JAZF1 JCAD JPT1 JUP KANK2 KANK3 KATNB1 KBTBD3 KCNC4 KCNJ13 KCNJ16 KCNMB1 KCNT2 KCTD10 KCTD12 KCTD15 KCTD3 KCTD9 KDELR3 KDM6B KDR KEAP1 KHDRBS3 KIAA0040 KIAA0513 KIAA0825 KIF1C KIRREL1 KIT KL KLC1 KLF11 KLF2 KLF9 KLHDC8B KLHL22 KLHL42 KLHL8 KLK6 KMT2B KMT2D KPNA2 KPNA5 KRI1 L2HGDH L3MBTL2 L3MBTL4 LACTB2 LAMB1 LAMB2 LAMB3 LAPTM5 LARP1B LARP4 LBH LCP2 LDB2 LDHB LDOC1 LEAP2 LENG9 LGALS1 LHPP LILRA1 LILRA5 LILRB1 LIMD2 LIMK1 LIMS2 LIPE LITAF LIX1L LMAN2 LMNA LMO2 LMOD2 LMX1B LNX2 LPAR6 LPCAT1 LRBA LRFN3 LRIG1 LRIG3 LRMDA LRP10 LRP2 LRPPRC LRRC32 LRRC55 LRRC59 LRRC70 LRRC75A LRRC8C LRRFIP2 LRRN2 LTBP4 LTC4S LUC7L LUC7L3 LURAP1L LUZP1 LY6E LY6K LYG2 LYL1 LYPLAL1 LYSMD2 LYZ LZTS1 MAFB MAK MAN1B1 MAN1C1 MAN2B1 MANSC1 MAOA MAOB MAP1S MAP2K7 MAP3K11 MAP4K2 MAP4K4 MAP7D1 MAPK10 MAPK7 MARCHF2 MARCKSL1 MARK2 MARVELD1 MAST3 MAT2A MAZ MBD1 MCAM MCOLN1 MDH1 MED12 MED15 MEF2D MEGF8 MEIS2 MESD METTL25 MEX3D MFGE8 MFNG MFSD12 MFSD8 MGAM MGAT1 MGAT4B MGAT5 MGST1 MICALL1 MIDEAS MIER2 MIER3 MIMS2 MINDY2 MINK1 MIOX MITD1 MIX23 MLKL MLLT1 MLLT6 MLST8 MLXIP MMRN2 MN1 MNT MOB2 MOB3A MPEG1 MPHOSPH9 MPP3 MPRIP MPV17L2 MPZL1 MRAS MRGPRF MRLN MRO MRPS31 MSN MSX1 MT1A MT1E MT1X MTA1 MTARC2 MTF1 MTRF1 MTSS2 MUC13 MVP MXD4 MXRA8 MYADM MYDGF MYH9 MYL9 MYO18A MYO1C MYO5B MYO9B MYRFL MYSM1 N4BP2L2 NAA16 NAAA NAALADL1 NABP1 NACC2 NAGA NAGS NARF NAV1 NBPF26 NCAM1 NCK2 NCKAP1L NCKIPSD NCLN NCOA4 NCOR2 NDUFAF5 NDUFB1 NEBL NECTIN2 NEDD4L NEDD9 NES NF2 NFATC1 NFATC2 NFIC NFIL3 NFIX NHERF2 NHSL2 NIBAN2 NIT2 NKTR NLGN2 NME7 NMI NMUR1 NOP58 NOS3 NOSIP NOTCH1 NOTCH4 NOVA2 NOX4 NPAS3 NPDC1 NPR1 NPR2 NR1D1 NR2C1 NR2F2 NRARP NRGN NRIP2 NRROS NSMCE3 NSUN6 NUDCD1 NUDT19 NXN OAS2 OAT OAZ2 OFD1 OGDHL OGFOD1 OGFR OGT OLFML2A OPA1 OR2T10 OR2T5 OR51E2 ORAI1 ORMDL1 OSBPL5 OSGIN2 OTUD6B OXNAD1 P4HB PACS1 PAH PALS2 PAQR3 PARD6B PARP6 PATJ PATZ1 PBLD PBX1 PBX2 PCBP1 PCCA PCDH1 PCDH12 PCDH17 PCDHA12 PCDHAC1 PCDHAC2 PCDHGA12 PCF11 PCGF2 PCK1 PCK2 PCMTD1 PCMTD2 PCNX3 PDCD5 PDE2A PDE4A PDE4D PDE7A PDE8A PDE9A PDGFA PDGFB PDGFD PDGFRB PDIA4 PDIA5 PDK4 PDLIM1 PDLIM2 PDLIM4 PDLIM7 PEA15 PEAK1 PEAR1 PECAM1 PEX1 PEX16 PFKFB2 PFN1 PGAP6 PGCKA1 PGM2L1 PGM3 PGR PHACTR2 PHACTR3 PHF12 PHF2 PHF23 PHLDB1 PICK1 PIEZO1 PIK3C2B PIK3C2G PIK3C3 PIK3CD PIK3CG PIK3R1 PIK3R3 PILRA PIP4K2B PIP5K1C PIPOX PITPNA PITPNM3 PKDCC PKHD1 PKN1 PKN3 PLA1A PLA2G3 PLA2G4C PLAC8 PLAT PLAUR PLCB3 PLCD1 PLCD3 PLCG1 PLD2 PLD3 PLEC PLEKHA5 PLEKHA7 PLEKHG2 PLEKHH2 PLEKHM2 PLEKHO1 PLET1 PLGLB2 PLIN2 PLIN3 PLK2 PLOD3 PLP2 PLPP3 PLPP4 PLPPR2 PLXNA2 PLXNA3 PLXNB1 PLXNB2 PLXND1 PML PMPCB PNISR PNKP PNPLA2 PODXL POFUT1 POFUT4 POLD3 POLR2A POLR2D PORCN POU2AF3 PPARGC1A PPARGC1B PPDPF PPIL1 PPIP5K2 PPM1F PPM1G PPM1M PPP1CA PPP1R13B PPP1R14A PPP1R18 PPP1R9B PPP2R1A PPP2R3A PPP2R5B PRAF2 PREX1 PRKACA PRKCSH PRKD2 PRLR PRMT2IP PRMT6 PRODH2 PROSER3 PRP4K PRPF39 PRPF6 PRR11 PRR12 PRR15L PRRC2A PRRC2B PRSS8 PRX PRXL2C PSD3 PSEN2 PSMB10 PSME4 PSMF1 PTBP1 PTBP2 PTCD3 PTGER3 PTGR1 PTGS1 PTHLH PTMS PTOV1 PTP4A3 PTPA PTPN13 PTPN18 PTPN23 PTPN4 PTPN7 PTPRG PTPRQ PTTG1IP PUS7L PVALB PXDN PYCARD PYDC2 PYGL QSOX2 R3HCC1 R3HCC1L RAB11B RAB13 RAB1B RAB31 RAB35 RAB3D RAB6A RABAC1 RABGAP1L RABGGTB RAC2 RAD23A RAI1 RAI2 RALGDS RAMP2 RANBP10 RANBP17 RANBP3 RANBP3L RANGAP1 RAP1B RAP2A RAPGEF1 RAPH1 RARA RARG RASA3 RASD1 RASGRP2 RASGRP3 RASIP1 RASSF3 RBBP8 RBKS RBM25 RBM39 RBM4 RBM42 RBMX RBPMS2 RCC2 RCN3 RCSD1 RDH10 REEP3 REEP4 RELA RELB RERGL RETREG3 REV1 RFLNB RFNG RGN RGP1 RGS1 RGS3 RHCG RHEX RHOBTB3 RHOC RHOF RIC3 RICTOR RIDA RILPL2 RIMKLB RIN2 RIPOR1 RNASE1 RNASE2 RND3 RNF111 RNF125 RNF146 RNF148 RNF152 RNF186 RNF212B RNF227 RNF26 RNF44 RNH1 RNPC3 RNPEPL1 ROBO1 ROBO4 RORA RPAP1 RPL31 RPS24 RPS6KA2 RRAS RRBP1 RRM2 RRP1B RRP7A RSL24D1 RSRP1 RTL5 RTL6 RTL8B RTN4RL1 RTTN RUFY3 RUNX1 RUSC2 RXRA RYR3 S100A11 S100A12 S100A16 S1PR1 S1PR2 S1PR3 S1PR4 SAMD12 SAMHD1 SARM1 SART1 SAT1 SCAF1 SCAP SCARF1 SCIN SCML1 SCN3A SCNN1G SDC3 SDF4 SDHD SDK2 SEC16A SEC24D SEC61A2 SECTM1 SELENON SELENOS SEMA3F SEMA3G SEMA4C SEMA7A SEPTIN8 SEPTIN9 SERPINA5 SERPINA6 SERPINB8 SERPINH1 SERPINI2 SERTAD2 SESN3 SETD1B SEZ6L2 SF3A1 SF3B1 SF3B2 SFMBT2 SFPQ SFXN5 SGSH SH2B3 SH2D3C SH3BGRL3 SH3KBP1 SH3RF3 SH3YL1 SHANK3 SHE SHISA3 SHISA4 SHKBP1 SHPRH SIDT2 SIGLEC10 SIGLEC9 SIK2 SIVA1 SKI SLC12A3 SLC12A4 SLC13A1 SLC13A2 SLC13A3 SLC14A1 SLC15A2 SLC15A3 SLC16A12 SLC16A4 SLC16A9 SLC17A1 SLC17A4 SLC19A2 SLC22A17 SLC22A5 SLC22A8 SLC25A16 SLC25A27 SLC25A36 SLC27A2 SLC27A3 SLC27A4 SLC28A2 SLC2A2 SLC34A1 SLC35A4 SLC35C1 SLC35F6 SLC36A2 SLC37A4 SLC38A10 SLC38A11 SLC38A4 SLC38A9 SLC39A7 SLC39A9 SLC40A1 SLC43A3 SLC45A1 SLC47A1 SLC4A7 SLC5A10 SLC5A12 SLC68A1 SLC6A13 SLC6A19 SLC7A7 SLC7A8 SLC7A9 SLC8A1 SLC8B1 SLC9A1 SLC9A4 SLCO2A1 SLCO3A1 SLF2 SLFN11 SLFN5 SLIT2 SMAD1 SMAD6 SMAD9 SMAGP SMARCA4 SMARCAD1 SMG9 SMIM24 SMIM30 SMIM8 SMOX SMTN SNAI2 SNAP29 SNAPC2 SNX30 SORBS3 SOS2 SOST SOX17 SOX18 SOX4 SOX7 SP2 SPARC SPATA1 SPATA17 SPATA6 SPINK1 SPMIP4 SPN SPOCK1 SPON2 SPRED1 SPRED2 SPRY1 SPRY4 SPRYD3 SPSB1 SPTBN1 SRCAP SREBF1 SREBF2 SREK1 SRSF10 SRSF11 SRSF12 SRSF2 SRSF5 SRSF6 SSBP4 SSC5D SSH3 SSNA1 ST3GAL2 ST6GAL1 ST6GALNAC4 STAB1 STAG2 STAT6 STIM1 STING1 STK10 STK17B STN1 STRIT1 STRN4 STS STX5 STXBP1 SUCLG1 SULT1C2 SUPT5H SURF2 SUSD3 SWAP70 SYCP2 SYDE1 SYNE3 SYNM SYNPO SYNPO2 SYT11 SYT17 SYVN1 SZRD1 TADA3 TAF1D TAGLN TAGLN2 TAOK2 TAP1 TAP2 TAPBP TAPBPL TARDBP TAS2R10 TAS2R14 TAS2R20 TAS2R3 TAS2R31 TAS2R5 TAS2R8 TASP1 TBC1D17 TBC1D20 TBC1D2B TBCK TBL3 TBX3 TBXA2R TC2N TCEA3 TCF15 TCF3 TCF7L1 TCIM TCIRG1 TDRKH TEC TEK TENM1 TESK1 TET2 TEX38 TEX9 TFCP2L1 TFPT TFRC TGFB1 TGFB1I1 TGFBR2 TGM2 THAP11 THBD THEM4 THOC2 THUMPD2 TIA1 TIAL1 TICAM1 TIE1 TIGD3 TIMELESS TIMM29 TIMP1 TIMP2 TINAGL1 TIPARP TKT TLCD3A TLE2 TLN1 TLNRD1 TLR7 TM4SF1 TM4SF18 TM9SF1 TMBIM1 TMEM109 TMEM127 TMEM161B TMEM170A TMEM174 TMEM179B TMEM184B TMEM214 TMEM250 TMEM255B TMEM259 TMEM26 TMEM39B TMEM50B TMEM52B TMEM54 TMEM88 TMEM94 TMOD1 TMPRSS11B TMPRSS11D TMSB4Y TMX4 TNF TNFAIP1 TNFRSF12A TNFRSF1A TNFRSF1B TNFSF10 TNFSF12 TNIP1 TNRC18 TNS2 TOR1B TOR4A TOX2 TP53 TP53I11 TP53INP2 TP73 TPCN1 TPD52L2 TPT1 TRAF7 TRAM2 TRIB2 TRIB3 TRIM23 TRIM28 TRIM56 TRIM8 TRIOBP TRMT11 TRMT13 TRPM3 TRPM6 TRPM7 TRPV2 TSC22D3 TSLIG1 TSPAN14 TSPAN17 TSPAN18 TSPAN4 TSPO TSPYL2 TSR2 TTC14 TTC17 TTC28 TTC7B TTLL7 TTN TUBB TUBB6 TUBE1 TWF2 TWIST1 TXLNA TXN TYROBP TYW3 U2SURP UAP1 UBA1 UBASH3B UBE2G1 UBE2H UBE2I UBE2O UBL4A UBQLN2 UBTF UBXN2B UCP2 UGT1A4 UGT1A6 UGT2A3 UGT2B10 ULK4 UNC5B UNC93B1 UPB1 UPF1 UPK2 UPP2 UQCRB UQCRC2 UQCRQ USB1 USH1C USP19 USP2 USP20 USP32 USP40 USP5 VAMP5 VANGL1 VANGL2 VASP VAT1 VAV2 VEGFC VKORC1L1 VPS13A VPS13C VPS37B VWA1 VWDE VXN WASF2 WBP2NL WDR19 WDR24 WDR5B WDR72 WDR91 WDSUB1 WFDC1 WFS1 WIPF1 WIPF2 WNK3 WNT3 WSB1 WSB2 WWC3 XPNPEP3 XPO4 YAE1 YEATS2 YIF1A YLPM1 YTHDC2 YWHAG YWHAH ZAP70 ZBP1 ZBTB16 ZBTB20 ZBTB4 ZBTB46 ZBTB7A ZC3H14 ZC3H18 ZC3H4 ZC3H7B ZC3HAV1 ZC3HAV1L ZCCHC18 ZCCHC2 ZCCHC24 ZCCHC7 ZDHHC11 ZDHHC21 ZDHHC24 ZDHHC5 ZDHHC6 ZER1 ZFAND1 ZFAND5 ZFHX2 ZFP36 ZFP36L1 ZFYVE16 ZG16B ZMAT1 ZMIZ1 ZMYM2 ZNF114 ZNF141 ZNF142 ZNF189 ZNF215 ZNF302 ZNF331 ZNF333 ZNF345 ZNF362 ZNF366 ZNF43 ZNF444 ZNF524 ZNF526 ZNF577 ZNF580 ZNF592 ZNF596 ZNF598 ZNF662 ZNF703 ZNF708 ZNFX1 ZNRD2 ZRANB2 ZSWIM6 ZYG11A ZYX
